Source: Rummagene, which extracts columns of genes from supplementary tables. Genes are given as human symbols even where the study used another organism, and not in the table's order.

Genes (1727): IMPG2, TLX3, EGFL6, NKX6-1, MYRF, DDC, CLDN1, COL5A1, ZMAT3, PPM1H, PTH, SLIT2, MRGPRG, EOMES, GLI3, MAN1A1, COL12A1, MDFI, PRKCZ, SNX7, C1QL1, GRID1, PDZRN3, AANAT, SLC30A3, UPK3A, PDE3A, LBX1, FGFR3, FAT3, PCDH17, SSTR4, OR2T8, FMOD, GLI2, EPHA6, QPRT, PITX2, PLS3, B3GNT2, CCDC169-SOHLH2, OR8D2, PTPRQ, CDH26, SCN7A, NNAT, CPNE7, HLX, AHNAK, PLPP4, MYH6, PDLIM1, RNF183, FOXD2, ZNF804A, NPVF, GAD1, AMHR2, CPS1, TACR3, ATP4A, OR2M5, MBOAT1, OR2AT4, VGLL3, TMEM244, TMEM229B, KREMEN2, FRRS1, DCHS2, FSTL4, DIO2, CALHM2, DDX60, COL4A5, TMEM114, PERP, ANKS1B, FGF23, CNGA1, DCAF12L2, PDIA2, C11orf87, ART3, OR2K2, MME, ZAR1, FREM2, SPINK1, HSPB3, COL14A1, PIRT, HTR1E, DMRTA1, FGF5, STRA6, GNAL, KCNK5, CAMKK1, PGA5, GABRA4, SDC2, SNAI2, P2RY2, GNG5, IDO2, ST18, P3H2, NKAPL, GABRE, ZBTB18, ADGRF1, RYR1, DKK1, ANKRD29, C1orf53, SCG5, MMP23B, EML1, SLC26A7, ISOC1, DDX43, CA3, IL15RA, OPN5, SIAH3, BTNL9, CCN4, OCA2, ARHGAP32, DES, NYX, AJUBA, CCDC8, PCDH15, MFGE8, PROKR2, PAX3, TRPS1, AARD, CARMIL2, KCNJ12, ASPHD2, ROBO3, LMOD1, REM1, SHOX2, CHN2, OPRK1, DCAF12L1, NOTCH1, ROBO2, KRT222, F2RL2, NRCAM, PLSCR2, RAB27B, GALNT6, RAX, APOL4, WNT10A, TMEM108, RP1, CYP2C19, TMEM82, PEX5L, NRG3, LAMP5, FGB, WNT7A, PDCD1, SOX3, GCGR, KIAA1210, MYO7A, CLEC2L, NOG, ADAMTS9, FUT3, TNNT1, VCL, ZNF804B, MYH7, CCDC3, DAPL1, BEST3, MNX1, ACTN1, FAM20C, TMEM35A, CEBPE, FOXA1, TFF3, ALPP, TSPAN10, ESRRB, HAS2, PCSK1, LYZL4, ZNF516, PRDM6, SLCO6A1, RAB3B, GLP1R, WFDC1, AZGP1, ABLIM2, ENAM, RGR, CELF5, GJA1, SNTG2, CRX, EYA1, CFAP45, POTEA, STC2, PLA2G3, BSPRY, RTP5, PCDH9, TWIST2, KRT14, SLC6A20, COL24A1, MPPED1, TSKS, OR2H1, B3GLCT, ITGA8, GAD2, TULP2, FTCDNL1, ELN, ARSH, VGLL2, ADAM19, FAM43A, ENTPD2, METTL24, RHOJ, CRB1, PRDM12, OSR2, PTPN13, DHRS4, ESYT2, SLC2A9, TSLP, TNN, MRLN, OR1B1, CRTAP, POU6F2, INS-IGF2, GNG3, FGF10, RPL3L, TLL2, BCHE, GRIA2, DKK2, ITGA7, ADGRL2, WNT11, RNF43, BPIFB3, SLA, PDC, BMP2, PTGFR, VSX2, SLC18A1, DPP7, SP8, TNFRSF9, HAND2, SLFN11, GJA3, TNC, CRHR1, PTCH1, A1BG, LNX1, RGL1, LAPTM4B, LMO1, CNTN3, IRX6, TRPC5OS, NXPH3, KCNK2, CCKAR, ADAMTS20, RALYL, TRIM61, KLF1, CYYR1, TSHZ3, BRINP3, ANKRD65, LYPD1, PAX9, KLRC3, PARD3B, TRIM14, MEOX2, GAL, HSD17B14, NDRG1, MLPH, SYNGR4, CTDSP1, ARX, TPST2, ANXA10, CDCA7L, DISC1, UNC5C, OR13F1, CLEC6A, PRRX2, MLXIPL, EFCAB5, TGFB2, LRRTM1, HCN2, PGA3, MCTP2, KCNJ5, RBM47, PKDCC, PCDHGA11, C7, IL33R, GSG1L, SLC10A4, RSPO1, CSNK1A1L, DPYSL4, TNNI2, POTEJ, PGA4, ADAMTS18, RFTN2, VWC2L, SPDEF, CHRND, GATA3, CXCR6, MSLN, GRIK2, PTGER3, SH3RF2, ITPRIPL2, SGPP2, SOX21, EXPH5, CLC, KLF16, ISM2, CLYBL, EDARADD, CYP39A1, HPGD, HOXB7, COL16A1, RRAD, GALNT14, DUSP7, PBXIP1, ITGB5, RHPN1, SCARA5, CCDC152, ADGRG2, PRPH, CRACR2B, CDH8, ALX1, CHRNA1, LOC122455340, CYP26A1, GJA10, TNNT2, ITGA9, SLC17A9, KRT16, BTG2, PCDHB2, HMCN2, PCP4L1, SELENBP1, SAG, KLHDC8B, KIF26A, FBXO32, HDC, LYPD2, ZNF679, ADAM7, GRM8, CARD10, GUCA1C, DPT, DPP10, SMIM43, LMX1A, TGIF1, CACNG8, SIPA1L2, GLP2R, ABCG8, CDH4, GALNT13, STRA8, MYL4, MMP2, LRRC15, RAPGEF5, CDCP1, PODNL1, DISP3, PHGDH, OR2M3, SCN4A, IRF6, ITPR2, UNC5D, PRODH2, SLC6A11, TMBIM6, MUC12, SLC6A4, TNFRSF19, ZNRF4, COL11A1, CAPNS2, PGM5, DYNC1I1, ABCC4, ADGRD2, PCDH10, CNGB3, PRKAR1B, OOEP, TMEM176A, SH2D3A, DDR2, PDGFRA, F3, GADD45A, SETD7, TMTC2, PAX4, GADD45G, ATOH1, WWC1, GABRA5, PDGFD, EBF1, CDH18, RSPO3, SPOCD1, FMO1, ATP6V0D2, S100A11, IGFBP5, HTR4, TMEM278, FOXC2, YBX3, BARX1, AGTR1, ASCL1, COLEC10, EN1, IFITM5, SYT1, SLC2A10, LRCOL1, TMEM45A, SSX4B, PPP2R2C, ASPG, GALNT7, EVC, POTEE, VSTM4, EREG, PCOLCE, MAGEA12, ADAMTS12, DMBX1, PAWR, ITIH2, CRYGD, PDE4B, ASCL5, CHRNA6, CHRNA3, MKX, SLC17A8, IGSF23, XIRP1, LTK, L1TD1, CDH12, IGF2BP1, DNAH11, SLC5A12, NGFR, TBX18, POU5F1B, RTN4RL1, MEFV, LGI2, COL2A1, PTER, TCF7L1, FKBP10, RARA, SOWAHB, LARGE2, SPACDR, MAML2, LMAN1L, DNTT, PROK2, CPAMD8, TH, MOGAT1, EMX2, PTGS1, IL2RG, FIGN, ERBB4, TSTD1, FUT5, CA4, SNX20, GABRD, GAB3, RPL7, ZNF98, DGKB, RCVRN, EGLN3, GABRA2, TLCD2, CTSV, POTEB, RASSF9, WNT9A, BARHL2, MYC, ANGPTL2, DLX1, PRAMEF19, MYL10, RXFP3, RFX2, KCNA1, ZFP36L1, TPRX1, ACSF2, ROR2, DIRAS3, RGS16, NPHS1, B3GNT9, COL3A1, ZC3HAV1L, PHKA1, PHYHD1, SALL1, JPH1, POTEF, LPAR4, OVCH2, CST6, GDPD4, LGALS7B, TIAM2, FAXDC2, ACSS3, RND1, ASTN2, SPINK5, NIPAL1, CALCR, ADGRA2, ADAMTSL1, ANKRD33, PPM1N, CILP2, PLAG1, GPR78, CALB1, VASP, OR2J3, OTOP2, LGALS7, TYR, P2RY1, GPX8, OR1N2, MAP3K1, CNTNAP2, STK33, SPEF1, NEFM, CYTL1, PMP22, COL15A1, HIF3A, TNS3, CYP4F3, SLCO4C1, LRRC18, MYH14, OR5K2, CCDC141, BMP5, RGS8, REST, IER3, RFX4, MARCO, MOB3B, CCER2, DOCK5, HS3ST3B1, EN2, IFITM3, OLFML2B, DRGX, PDE6B, PRSS56, CDH23, ARHGAP29, EVA1A, GPR152, SYNPO2L, ST8SIA5, MEOX1, FUT6, FRZB, PPP1R16B, CPNE4, LRIT3, MSTN, NTRK1, KCNJ1, TOM1L1, IZUMO1, CALHM1, NETO2, LTBP4, CTXN3, C1orf232, IL9R, SLC13A5, SPINK14, TMEM176B, FZD2, LDLRAD3, PRLR, CFTR, FZD8, TLL1, RBM24, SERPINB13, FHAD1, ST6GALNAC2, LAMB2, DACH1, COL8A2, AXIN2, CRYBA4, GATA6, SDK1, TMEM132C, CLDN34, CRLF1, UMODL1, SYBU, SOX2, ECEL1, CLEC4D, CDH1, RUNDC3B, WDR72, MEIOC, CMTM5, BARHL1, CCND1, ARHGAP9, HAPLN1, GBX2, ABCA8, CSMD3, ELFN1, GSC, MAGEC1, PSAT1, GARIN5B, NPW, UGT1A8, RUNX3, DRD5, CYP27B1, TFAP2A, IL18R1, P2RX1, ALDH1A3, TRPC5, GDF7, CALCB, PNMT, CYP19A1, TFPI2, KLHL13, RXRA, LPCAT2, PPP3R2, RASSF10, LOX, GABRR1, PBX3, MEI4, DYRK3, VASH2, POU3F3, NTNG1, NKAIN2, AKR1C1, ADAD1, GRK1, PRDM1, PI16, ADAMTS15, ENO3, DRP2, PDE4A, ADTRP, SHC1, OLFM4, XDH, NKD1, JAM2, MROH9, C10orf71, TSHB, MFAP4, HTR3A, PLEKHA7, RGS6, RSPO2, AGXT, KRT7, PAM, CD300LG, STAC, IQGAP2, NPAP1, CES1, EMILIN1, UTS2R, AK7, BPIFB4, INHBE, GABRQ, MATK, C8orf34, TAL2, EPHA4, SCTR, CRB2, TGFBR3, ABO, CPB1, CNFN, ADAMTS6, C8orf88, RPLP0, CLEC2A, HTR6, TMEM171, LAD1, SORCS1, GLCCI1, PLPP2, TDRD9, CXCR4, BICC1, GRIK3, SLC4A11, LGR5, TMEM51, ASIC4, PLA2G4D, MSN, NID2, PPFIBP2, NWD2, CYP2W1, SFRP4, EFNA4, CPA5, C10orf105, THRB, YAP1, MYOZ3, LGR6, NKX1-1, NKX2-2, FGFRL1, MAFA, TEAD3, SLC30A8, P2RX3, GSG1, CTAG1A, RPRML, CSF2, EGR4, PDE6A, MAP7D3, AOX1, RBMS3, TRPM1, PKP2, INPP5F, S100A14, KIAA1217, RUNX1, LDHB, TNFRSF18, KLK4, CDH7, ANKRD6, COL21A1, HMGCS2, ONECUT1, WNT3, CPED1, DBX1, PYGL, SYT17, ENC1, KRT5, MET, PRR23D2, FLNA, HS3ST3A1, SLC35D3, OR8G5, KCNH5, FOXP4, AIPL1, ASB9, CASZ1, OR2W3, PDLIM3, GARIN6, CABP2, ZC3HAV1, TSPAN8, WNT5A, VN1R4, ACTG2, AGPAT2, PPP1R17, SERTM1, TMEM239, SLC26A4, SACK1B, KCNA5, KRT17, EPHA2, HOXA13, SRD5A2, TICAM1, FOXL2, LUM, ATP2A3, FKBP5, GRIA4, OPRD1, RP1L1, SCN5A, EFHD1, SPATC1, MLN, TTLL10, CNGA2, RSPO4, LRIG3, NTF3, CPLX4, LHX3, PSAPL1, FAM216B, AGRN, HHLA1, PLEKHG6, SLC25A21, CYB5R2, OLFML1, EMP3, BCL11A, CHRNB4, DIO3, TUBA4A, ZNF365, POU3F2, STAT4, PCYT1B, ISLR2, CLCF1, TLE4, CFHR3, TESC, POPDC3, ADGRG5, SLC2A14, NRAP, LOC124900192, RASL11B, TMPRSS11B, PRAMEF17, ERICH2, TSPO, FREM3, TCF7L2, EDA, IFT57, FAM151A, CNBD1, ACTA1, ZNF860, ALK, MYO3B, RIPPLY1, AIRE, HES3, FOLH1, SLC7A8, APOD, CYBRD1, CYP4B1, PLXDC1, ARHGAP15, TMC2, PRUNE2, SLC16A10, RBP7, PABPC1, SATB2, ANKDD1A, DLGAP1, OR2J2, GPC3, PDIA5, ARSJ, COL8A1, KIRREL2, EIF3E, FGFR2, LIPA, ITGA2B, GNGT1, DCT, B3GNT7, CD27, RPH3A, GABRG3, OR2M4, IL3, TMEM52, SHD, SORBS3, ALDH1A2, PRICKLE2, CDH19, THSD4, SLCO1A2, KLRD1, NGB, SEMA5A, CYP4F12, SPEG, PCBP3, CTTNBP2, NFATC4, SMAD6, BCO1, ALX4, AVPR1B, SERPINH1, HELZ2, APCDD1L, IRS4, BSND, CRYBG3, FAT1, SORCS2, PMAIP1, OR13H1, CABP4, CEACAM19, SNCAIP, GALNT10, SLC22A3, COBL, VEPH1, FOXJ1, CLDN4, EIF4E1B, RAPSN, ADRB1, SSX4, XCL2, ERN1, FGF20, MSX1, SFRP5, IGF1, FMN1, LCNL1, BTNL3, INSC, SNTG1, CNTN5, VIM, VWA1, H2BW1, KLK10, PPP2R2B, DLL3, EPHB4, SLCO1B1, GCSAM, CCR9, TPH2, BSX, LTBP2, SMOC2, SIX1, BGN, GREM2, DDX4, SLITRK6, LRRC7, IGFBP2, LAMC2, SACK1H, DCN, LAMC3, DRAXIN, SHH, HAS3, CPNE6, CCBE1, LHX6, MYL9, GRIN2A, PROM1, LRRK1, CNPY1, ABCC12, LINGO3, MRC2, PALMD, ASMT, GALR1, IRAK3, KLRC2, MYBPH, NAV2, KREMEN1, CSPG4, SLITRK1, CNGB1, CRYBB3, GRXCR2, TP53, CHST11, GPR63, SCNN1B, CACNA1S, MTMR11, IMPG1, KIAA0319, REG1B, ABCG4, DAPK2, FBXO2, OBP2A, BCAT2, GOLIM4, FBLN5, ARHGAP18, MUC5B, ADAMTS16, ASB18, GABRR3, SERTAD4, SPATA31E1, IGSF11, CREG2, L3MBTL4, DLX4, BDH1, ITPRIP, DOCK1, PRDM16, OR2M2, ICAM5, TRABD2A, GAMT, ACKR3, CACNG5, GIPR, ZDHHC11B, SSTR1, BCL6B, POU4F3, GAB1, MYOZ1, TMCO4, TRIP6, MAGEC2, ANXA13, FUT1, AFF1, AWAT2, CD200R1L, GYS2, KAZN, CDK15, ASCL2, PSKH2, HS3ST5, ROR1, CD82, P4HA2, PNOC, ASIC1, ATAD3C, TCHHL1, SOSTDC1, TMEM252, PRAMEF18, P4HA3, GLIPR2, MAPK15, IKZF3, OR11H2, SLC13A4, RNF144A, SLC34A2, TGFA, CD109, VSTM2L, ADGRV1, ISLR, CSAG1, AKAIN1, PKD1L2, C5AR2, EDAR, AQP5, HMGA2, CDHR1, GPR26, MDFIC, SP5, EPHA7, INPPL1, MSR1, SRL, CHRM3, GPAT2, SMAD3, MYOCD, ADGRA1, ADAMTS5, F10, SGCA, SIX6, KCNH7, SIK1, GPRIN2, CABP1, BMPER, OR2T4, SAMD11, CD70, STXBP6, SERPINF2, FYCO1, ADAMTS2, NDP, FZD5, ABCA7, RASGRF2, TRPC3, TES, SIPA1L1, OR1Q1, TSPAN18, LRIT2, FOXL2NB, NCAM2, POTEB2, BAMBI, ROBO1, KLK2, BMP3, PLA2G4E, ARSI, LTBP1, DDI1, ACOT11, LIN28A, LIF, ISL1, RDH12, TRIM6, VTCN1, LIX1, DMRT2, PRDM14, MGP, OR14A16, PLA2G1B, TPO, PLCB1, TPM2, PRPS1L1, MYADM, CFAP144, CA7, KCNIP4, RGS10, GPC6, LRRC38, CRHBP, CRTAC1, PCSK2, OR10V1, WFDC10B, RD3, RHO, SGCD, KCNQ3, KRT8, SPATA24, DSG2, MCF2L2, RUNX2, PLA2G12B, TLX2, FOXO6, LAMP3, SOX13, PDE6H, MSX2, LMO3, NTN1, ATP8A1, LRP4, GPRC5C, MYLK2, TBX21, ZNF503, CECR2, ARMC12, TENM3, ZAN, LOXL4, LHX5, COLGALT2, BOD1L2, NBPF26, SDK2, ABHD12B, HK2, SCEL, NRK, TMT1B, ENTPD8, CTNNA2, KRT75, MYO1B, PDZRN4, FZD7, NEUROD2, ZBTB38, PTCH2, PLA2R1, NECAB1, PTPN5, CCL24, SH3GL3, GALNT12, JSRP1, AHNAK2, PTPRH, ESX1, CREB3L1, MROH7, SYK, NCMAP, CRISPLD1, SUCLG2, RBM20, COL1A2, KRT80, ADRA2B, TIGAR, CALN1, GPC4, CAMK2A, SERPINF1, BMP4, GLI1, SLC29A1, ZNF479, EQTN, IGFN1, CREB3L2, NOTCH2, CA11, RGS9BP, OR2W1, PACSIN3, KLK12, FOXB1, JPH4, RAB37, P2RX6, CAPN8, SYT4, CNTN2, OTOGL, C11orf96, HTR3B, SHC4, RASAL1, NTN3, ZC3H12A, SLC25A37, F11R, OR8B3, PDE6G, RBP4, HHIP, ERF, CHST1, COL20A1, MC4R, CREB5, TFAP2C, TMEM184A, LECT2, MYT1L, EMB, NTS, EVX1, CIMAP2, PHLDB2, CDC14A, PRELID2, WNT7B, FBN1, ADAMTS8, POU4F1, WNT16, MISP, DLX2, DENND2C, TNNC1, ABCA6, SMAGP, ISL2, CNGA3, ZFPM2, ABCD2, KRT81, MATN4, PCSK9, TNP1, NPR3, VRK2, TFCP2L1, FGF18, IKBKE, CIMIP1, LRP5, S100A5, KLHL4, TRPM8, DAND5, EDN2, IAPP, AKAP4, MS4A15, ADAMTS19, WNT6, CLCNKA, GALM, TNFRSF11B, SFRP1, FLRT2, PBX1, SPMAP2, HFE, MRAP2, PID1, GULP1, ODAM, RGS4, BPIFA2, LACTBL1, ABHD15, VWDE, SPINK4, POU3F4, SDC4, TEX13B, CALCRL, FIBCD1, IHO1, C3orf52, ELF5, SH3RF3, CARMIL3, GPRC5A, DMKN, SLFN13, NPTX2, CCDC68, SLC14A1, PSTPIP2, OR13C4, PLAC9, PLG, GREM1, TMEM123, PIWIL3, VENTX, PCOLCE2, SLC22A10, CTSC, SP6, VIT, RYR2, TEX15, HKDC1, CIMAP3, WIPF3, BCL11B, XCL1, SYNDIG1, MOGAT3, MPP4, GPA33, C1QL3, SYCP1, LNX2, SAMD7, HTR2C, PPP1R1A, RAB38, ASIC2, CTAG1B, FZD10, LHFPL3, PCGF5, PDE1C, DHRS4L2, MN1, COL1A1, CSRP2, DLX3, RASIP1, HS6ST2, CCDC85C, C2orf80, IRX1, ETV3L, SLC38A8, OC90, KANK4, PLEKHH2, VWCE, ALCAM, TAMALIN, SPHKAP, TCF3, PAPPA, OTP, SLC39A4, AK5, SMTNL2, DKK4, NFATC1, KNDC1, TPPP, COLEC12, FST, ABCA12, NKX2-5, ALPK2, GDNF, FEZF1, CACNA2D4, S100A2, NKX3-2, EVC2, TRDN, CNN2, NEU4, ADAP1, BCL2L12, FGF8, FBXL7, ANKRD35, TG, TRIP10, MARVELD1, RLBP1, ESPNL, ACSS1, PCDH11Y, TNNT3, POMC, GNB3, TPPP3, TERT, TP53AIP1, NBPF14, CHRNB1, RINL, KLHL30, CDX1, PGC, AKAP6, OAF, PRAMEF20, SLC7A2, CRISPLD2, BTC, GRHL2, CDK5R1, OR13C3, STK32B, ODAD2, TAL1, PCDHGB5, PRAP1, DRD1, CLDN19, CMTM3, SLC6A3, ANKRD30B, CASP7, TULP1, NXPH1, GLDC, DOCK8, BOC, C22orf31, AKR1C2, OPLAH, WFIKKN2, COL4A6, MYH13, RBP3, LHX9, GK2, ISX, RPA4, OLIG3, COL23A1, NR2E3, FBLN2, GRIN3A, MSC, IGSF9, FOXD3, ARHGDIG, LRP2, NPNT, SLC6A17, NTN5, RS1, EBF2, TEAD4, RARB, GRB7, TGFB1I1, SEMA6A, FOXD4, REEP4, SLC12A2, SCN10A, RIN1, NEFL, MYO7B, RAX2, METRN, ID1, SLC1A3, CA12, OTX1, HTRA3, MAPT, DDX60L, SHROOM2, GSTT2B, PITX1, SCUBE1, FERMT1, CHL1, LEFTY2, CHRNA2, A4GALT, GPR15, PDE11A, REEP6, TMPRSS2, KCNH6, TSPAN2, RHBDF2, OR1N1, LHX8, NEK7, MYOM3, PLEKHA4, RND2, MALRD1, TIMP3, C9orf152, PMEL, PYY, TGIF2, SPTLC3, TPD52, TUBB4A, DOCK10, MTHFD2, TMEM132B, NHSL2, MPP3, DIAPH2, SIX5, PPP1R3A, TRIM58, FAM180A, LRIT1, LEF1, BDH2, NFKB2, EPPK1, MITF, PI15, EMILIN3, SULT1E1, ITPR1, SPX, UGT1A6, PCK2, TRIM25, OR13C5, TMC1, FLNC, TNFSF14, USH2A, NPPC, VWA3B, GLRA2, FAM78B, RDH8, ABCA4, EVPL, PTPN20, TRAM2, PTX4, TOP1MT, NIPAL4, NOTUM, TCHH, PRSS33, USH1G, CIROZ, GPR12, BSG, PTHLH, LOXL1, EDNRB, VCX, STEAP1B, DDX31, TNFSF9, COL22A1, FGD3, RGS9, SYNJ2, SLC27A6, PTPRT, CAV3, IGF2, WIF1, PCDH18, GRM1, NHS, MAMSTR, TTC6, MEIS1, ASB4, CLIC1, FMO4, TRIM56
Column: vdaf194_suppl_supplementary_tables_2.xlsx-DE_genes_Gr4_vs_other-Ensembl_Gene_stable_ID

Genes (1752): LRIG3, CDH8, HTR4, DLX1, CDX1, CNTN3, PRELID2, EVC, OTX1, FERMT1, NGB, ZDHHC11B, KCNK5, STC2, IMPG1, PDCD1, UGT1A6, IDO2, NOTUM, POU5F1B, ACTG2, SLC25A37, PCOLCE2, SGPP2, TNN, MRC2, P4HA3, NTF3, DPT, MUC5B, LRIT2, CNTN2, CRISPLD1, FMOD, IHO1, ASCL1, NPTX2, PTCH2, SLC22A3, MLPH, PRUNE2, SLIT2, CLCNKA, TBX18, CSMD3, P2RY1, FOXD3, OR13H1, GAMT, SIX6, HMGCS2, ABCG8, FBLN5, CRB1, TSPO, BPIFA2, WNT7A, ITIH2, BMP2, LRP2, KLRC2, ADGRA2, OPRD1, FLNC, ATAD3C, TNFRSF19, NEFL, OPLAH, RGS8, TSPAN18, QPRT, PDE6B, CRLF1, OR13C3, C3orf52, PRPS1L1, ADAM7, ITPRIP, TSHZ3, CRTAP, REM1, CDH26, STRA6, C1orf53, ODAD2, CABP1, PI16, NRCAM, CACNG5, IL15RA, MBOAT1, CYTL1, ENAM, TLE4, LHX3, METTL24, ANKS1B, LAMP3, RUNDC3B, PLA2G4D, EGFL6, ZC3H12A, OPRK1, COL14A1, LAMC2, PROK2, TULP2, SOX3, ZC3HAV1L, PCOLCE, SYK, DES, CPB1, PDE1C, FIBCD1, WFDC1, PABPC1, SLC6A20, HTR6, ABCD2, SDC4, RCVRN, LHX5, ITGA7, COLGALT2, PLAG1, LY6L, COL8A2, RAB37, EREG, DOCK5, HIF3A, OLFM4, F10, PCDH9, PCDH10, TEX13B, PCDH18, PAPPA, CA11, SLC25A21, CHRNA6, POTEF, BTG2, INS-IGF2, RALYL, OTP, SLC26A7, PLPPR3, LHX9, SLC22A10, SOX21, CREB3L1, CNGA2, TMEM51, STRA8, SPINK1, USH2A, RASSF10, EN1, CTDSP1, SPINK5, NPNT, FZD5, SLC27A6, ASIC1, CAV3, ADGRD2, MROH7, ABHD15, C9orf152, ABCA6, ST6GALNAC2, DRGX, PTER, EVA1A, ADAMTS5, NRG3, ASB9, BAMBI, RFTN2, ZNF860, DAPK2, MSX2, IRX6, OR1N1, LMX1A, LCNL1, C7, KCNJ12, RBM20, CCDC169-SOHLH2, OTOGL, NCAM2, NFATC1, PPP2R2C, ESX1, KLHL13, TGFBR3, ABCC4, LUM, IAPP, XIRP1, ACTN1, SAMD7, ENTPD8, C1QL1, SIPA1L2, IFITM3, FOXD2, SLC38A8, CALB1, WNT11, SLCO1B1, NETO2, SPACDR, SERTM1, LIF, PROM1, IRAK3, MYOZ3, GNGT1, METRN, KRT80, ITPRIPL2, CNBD1, IGFBP5, HK2, CES1, ALX1, FHAD1, PKP2, MAPK15, SMAGP, VSTM4, EPHA4, MME, UNC5D, GPC4, FGF5, ABCA12, CLEC2L, RUNX2, GPRIN2, C8orf88, AKAIN1, SORBS3, NXPH3, CRYGD, SIPA1L1, SLC6A11, KRT17, EPHA7, TESC, SLC6A17, P4HA2, HSD17B14, MYO1B, TRIP10, PRDM12, GABRA4, SSX4, MLXIPL, RBM24, SSTR4, CCND1, PTHLH, ERICH2, LMO3, TNNC1, PLEKHA4, LIPA, SLC29A1, L3MBTL4, RSPO1, AARD, TULP1, GRIA4, SLC26A4, XCL1, ITGB5, MET, ALK, OR2AT4, TMTC2, TMEM184A, RPA4, ADGRL2, RASL11B, LEFTY2, BDH2, PLA2G3, TGFB2, RASIP1, LAMC3, PSKH2, SYBU, LRRC15, GJA3, BMP3, CNTNAP2, MOGAT1, TMEM229B, ZBTB38, WWC1, TBX21, GALNT6, ALDH1A2, CARD10, PDC, PRAMEF20, ZNF729, YBX3, PLSCR2, MEOX1, ADAMTS6, FGF10, PLPP2, GJA1, GLI2, TMEM108, GOLIM4, GDPD4, ENC1, SAMD11, CIMAP2, MYOZ1, ANGPTL2, KCNH7, WNT3, KREMEN1, SLC4A11, HAS2, AFF1, OR2J2, FREM2, BPIFB4, CECR2, DBX1, PKD1L2, ISLR2, BSX, SPMAP2, MYL10, CTSV, GLRA2, VCL, B3GLCT, FAT3, PDE6A, CTAG1A, MTHFD2, IZUMO1, DMKN, RAX2, TIAM2, PCDH15, PLA2G4E, COL12A1, MSN, NPVF, SH3RF2, PCDHGA11, SOSTDC1, HLX, TGFA, DDX43, ADGRF1, PSAT1, NPAP1, DDR2, PDGFD, GDF7, DAPL1, FUT5, CDK15, KCNA1, GLCCI1, CREG2, EN2, DPP7, PMEL, VWA1, ATOH1, CDH18, BCL11B, SMIM43, OR1Q1, RINL, FGF18, GLI1, SLCO4C1, USH1G, KRT16, PSAPL1, CLEC4D, IGSF11, RYR1, POU6F2, EDN2, GAL, PYY, ITGA2B, RARB, ISM2, PLAC9, LRIT3, TCF7L1, RPH3A, PPFIBP2, ALCAM, NFKB2, PTGS1, INSC, GAB3, AGXT, DLX2, FAM151A, CPNE7, LHFPL3, OR14A16, SCTR, LHX1, PERP, LAPTM4B, MSC, MAFA, SMAD3, PRAMEF19, INPPL1, NKX1-1, ADGRG2, RGR, SMTNL2, KLK4, SALL1, SLC6A3, MDFIC, ASB2, ALDH1A3, COL4A5, CPNE6, NHSL2, POTEE, FOLH1, TRPC5, SCN10A, TTLL10, LOXL4, COL11A1, NNAT, PPM1H, SPX, DUSP7, ADAMTS9, SERTAD4, ENTPD2, DYRK3, PTH, PNOC, VIT, TRPC5OS, RTP5, AIPL1, SLC10A4, PCDHGB5, RAPGEF5, ARHGAP18, PLA2G12B, WNT7B, SP5, PRDM6, TFAP2C, RTN4RL1, COL15A1, HS6ST2, EMILIN1, ASPG, PDIA2, VTCN1, ARHGAP29, PDLIM3, PTCH1, AANAT, CHRNA2, POU3F2, EVC2, GABRA5, ANKRD33, PDE3A, BCL11A, DDC, GATA3, PAX3, TNFSF9, TSPAN10, C8orf34, OR2M5, SPHKAP, CLDN19, IGF1, NTN5, HS3ST3B1, RBM47, RASSF9, RHBDF2, FAXDC2, PLS3, FBXO32, ADAMTS2, JAM2, CDH23, FAM216B, FMO4, PDIA5, EQTN, EPHB4, SRD5A2, AGTR1, ITPR2, CFAP45, SELENBP1, EVPL, GRM1, CDH1, SSTR1, EMILIN3, SFRP4, COLEC10, NTN1, REEP6, LGALS7, ESYT2, RGS10, FOXD4, AKAP4, TERT, CTTNBP2, KNDC1, LDHB, C11orf87, MARVELD1, CABP2, P2RY2, TMEM35A, NYX, PDE4B, KLRD1, CASZ1, IKZF3, ZNF516, EVX1, BGN, TPD52, IMPG2, MYT1L, SETD7, ETV3L, GRIK2, ROR1, KIAA1217, OR2K2, PIRT, DMBX1, AJUBA, ENO3, DAND5, GJA10, SLC16A10, SDK1, LTBP2, GLP2R, PRRX2, GRXCR2, BSPRY, NPW, MC4R, PDE6G, PPP3R2, ACTA1, PRODH2, SPEF1, CRIM1, GALNT12, IL33R, PDZRN4, NOG, ATP6V0D2, ISL2, CRACR2B, SYT17, HAS3, ABHD12B, GRIN3A, IGFBP2, KRTAP3-2, ISOC1, SPATA31E1, OR2J3, FGF8, ONECUT1, GATA6, PRSS33, FOXA1, LYZL4, SMAD6, RRAD, STAC, KLHL4, CXCR4, OR1B1, CDC14A, IRS4, LRRC18, ALPK2, TNNI2, CSF2, DPP10, CMTM3, DOCK10, MS4A15, NBPF14, SPINK14, PHLDB2, EYA1, NIPAL1, GSG1, NKX2-2, PGA4, DHRS4, CHRNB1, TMEM176B, CCKAR, COL1A1, MEI4, DDI1, CRB2, S100A14, LEF1, CHRNA1, TSKS, CILP2, F2RL2, TP53, GPR152, SEMA6A, SLC13A4, CYP4F3, ISX, TAL2, TMCO4, CCL24, PLA2R1, ADGRA1, PHGDH, BDH1, PGA3, PBXIP1, SYT4, SLCO6A1, KLF16, SIAH3, NKX2-5, CDH12, TRPC3, SPOCD1, ANKDD1A, MAPT, CNGA1, SORCS2, PGM5, ARSJ, LRRTM1, RHPN1, ARMC12, SLFN11, GABRG3, RBP7, PLCB1, ITPR1, KCNH5, LAD1, PCSK9, FOXL2, POU3F4, CFHR3, NLRP2, DKK1, CRTAC1, CD300LG, CFAP144, RYR2, OTOP2, VASP, ITGA9, LPAR4, PROKR2, ZC3HAV1, GARIN5B, PDLIM1, IL9R, REG1B, ZNF676, FZD10, LAMP5, RXRA, TMPRSS11B, APOL4, EGLN3, ADRB1, CIROZ, VSTM2L, OAF, OR2M2, EIF3E, MCF2L2, PLA2G1B, EBF2, CAPNS2, UTS2R, CATSPERB, CA3, ANXA10, PLEKHA7, FZD7, BOD1L2, SULT1E1, SLC30A8, EPPK1, DIO3, TGFB1I1, WIF1, RIN1, RFX4, ADAMTS12, ACKR3, C10orf105, FUT6, LY6E, STEAP1B, TMEM52, ZAR1, MRLN, NEFM, EML1, TLL2, MYC, ABCA4, CNGB1, SLCO1A2, ADAMTS16, SCN5A, FZD2, FST, DRD5, LOXL1, MNX1, IGFN1, POPDC3, GRIN2A, SYNGR4, STK32B, OOEP, RHO, CHL1, SCN4A, FLRT2, SLC2A10, ADAMTSL1, SUCLG2, FRRS1, MYO7A, NPPC, GLI3, GALNT13, BCL2L12, TRDN, KLHDC8B, DMRTA1, SYT1, PARD3B, ASCL5, UPK3A, WNT10A, DKK4, ARSH, CRISPLD2, LIN28A, CDH4, TRIM58, POTEA, CRHBP, DISC1, FOXP4, KCNQ1, RP1L1, UGT1A8, SIK1, CSAG1, EBF1, RUNX3, ZNF280A, TG, SYNJ2, DIO2, SNTG1, ROR2, CHRNA3, CYP19A1, FBXO2, NDRG1, VWC2L, PCSK2, POTEJ, GABRR1, ARX, BSND, SEMA5A, RASGRF2, RNF43, SCARA5, MYADM, ACSS3, TLCD2, RD3, KCNJ5, DACH1, TP53AIP1, RPLP0, DGKB, EDARADD, REST, C10orf71, NKAPL, PCGF5, GALNT10, CNGB3, OR2W3, PID1, REEP4, ZNF804B, LRP4, LGR5, PPP1R3A, TTC6, PLPP4, CRHR1, CDHR1, FRZB, MYH7, ZNRF4, RARA, LAMB2, EIF4E1B, MUC12, S100A11, LDLRAD3, MYO3B, DENND2C, EFCAB5, MAGEC1, TDRD9, LGI2, CHST11, ATP8A1, WFIKKN2, ZNF98, NEUROD2, CRYBG3, SPDEF, FSTL4, CSNK1A1L, GPC3, PRSS56, IGSF23, ARHGDIG, PRKAR1B, CNPY1, C1QL3, SOX2, NEK7, TPPP3, LBX1, CCR9, PCK2, ABCC12, THRB, RAB38, GPA33, DLX3, SPEG, COLEC12, PALMD, ADAMTS15, SRL, ABCC6, VENTX, LOX, CREB3L2, CDKN1C, OBP2A, COL23A1, SP8, OR13C5, SYNPO2L, NDP, MOGAT3, SOX13, TNNT2, HCN2, MYH6, SH3RF3, CLEC6A, DIAPH2, CTXN3, FOXL2NB, KLRC3, DYNC1I1, ZNF679, HTR3B, ASPHD2, JPH4, FAM20C, CYP39A1, MTMR11, NTS, MARCO, SHC4, CDH7, P2RX6, SHC1, ACSF2, PGA5, MRAP2, CALHM2, GUCA1C, KIF26A, RBP3, HFE, RP1, CRYBA4, UMODL1, NHS, BMPER, TNFRSF9, STK33, ANKRD65, PDE11A, KRT5, SPATA24, SLC13A5, MYH13, ACSS1, GALNT7, CSPG4, GSDMD, HTR2C, PCDH17, GPR26, TMBIM6, OR11H2, PHYHD1, ODAM, GDNF, AGPAT2, OR2M3, VIM, TFF3, DDX60, MKX, CIMAP3, POTEB2, GPAT2, DIRAS3, HTRA3, KRT75, LHX6, SYNDIG1, PYGL, SNX7, MEOX2, TYR, TNFRSF18, BPIFB3, RGS4, NXPH1, CALHM1, A1BG, MAML2, NR2E3, STXBP6, CALCRL, MAGEA12, GRHL2, FTCDNL1, FMO1, TSHB, FUT3, ARHGAP9, SCG5, XDH, SMOC2, DDX4, TFPI2, OR10V1, PMAIP1, MSTN, SLC67A1, AHNAK, ANKRD35, EXPH5, PBX1, AIRE, OLIG3, VWCE, LMOD1, TRIM6, NGFR, GIPR, NTN3, FGF20, WNT6, FLNA, LGR6, IGF2BP1, MFGE8, HOXA13, STAT4, GABRE, CCN4, LMAN1L, KLF1, EMX2, SLITRK1, RUNX1, TMEM82, RAB27B, A4GALT, RHOJ, CCBE1, CYP2W1, SLC17A9, FYCO1, GABRR3, NCMAP, TNNT3, PLG, TSTD1, COL21A1, CYBRD1, IGF2, SH2D3A, LARGE2, TMPRSS2, TRAM2, KRT222, ZNF503, PLXDC1, GADD45G, IL3, PCP4L1, TCF7L2, CALCR, TIGAR, EMB, TNNT1, CRX, NKX3-2, MMP23B, SORCS1, FAM78B, FAT1, OR5K2, PRR23D1, ALPP, CDCA7L, UNC5C, SACK1H, FIGN, PCDHB2, PTPN20, MLN, MROH9, TFAP2A, CAMKK1, CREB5, SNX20, OVCH2, COL20A1, ATP4A, NIPAL4, BSG, SERPINF1, TNS3, SCN7A, MRGPRG, CD200R1L, HS3ST5, ZNF479, YAP1, MITF, TRIM25, FMN1, PI15, GPC6, MYO7B, EDA, ERBB4, MYBPH, LHX8, SATB2, BTNL3, GPX8, EOMES, FGFR2, FGFR3, TMC2, GPRC5C, GPR63, CPAMD8, CACNG8, LTBP1, ISLR, AK7, S100A2, SERPINH1, BOC, PRLR, DRAXIN, INHBE, TWIST2, LRRC56, FGB, PNMT, P2RX3, RND2, FOXO6, CELF5, COL1A2, OR13F1, CLCF1, ZAN, TEX15, VWDE, BTNL9, CALCB, PTPRQ, SLC30A3, PDE6H, AOX1, MYL9, GRIA2, SLFN13, DCT, ST8SIA5, GAD2, CD82, SLC17A8, TMC1, SAG, GNG3, GLIPR2, ZFP36L1, MEIOC, CLIC1, IFITM5, CHRND, BMP4, ASIC2, S100A5, CPLX4, KIRREL2, TPRX1, GSTT2, RGS6, AXIN2, DLGAP1, TMEM252, OLFML1, FKBP10, OR1N2, EPHA6, PGC, TES, TRIP6, TGIF1, GALNT14, ANKRD30B, ZMAT3, CTAG1B, LRRK1, ASB4, CPS1, GPR12, CD70, NAV2, NWD2, CPA5, KRT14, ABO, TEAD4, ASMT, MAMSTR, NFATC4, TSPAN8, PTX4, AKR1C2, CA4, TLL1, CD109, SPATC1, GABRD, JSRP1, TICAM1, SLC5A12, MSR1, GRM8, DISP3, CHN2, BCAT2, TNFRSF11B, HTR3A, SLITRK6, TRPM8, FBN1, C5AR2, RLBP1, RNF144A, VWA3B, SPINK4, GSG1L, C2orf80, ABCA8, KRT81, MISP, CCDC68, PRR23D2, TCF3, PRAMEF18, ADAMTS19, POU4F1, MN1, TMEM239, ID1, MYL4, NOTCH1, BCO1, GNAL, KLHL30, GRB7, HTR1E, IGSF9, HDC, GCGR, OR13C4, SFRP5, SDC2, CARMIL3, AKR1C1, HKDC1, MYOCD, SLC39A4, EDNRB, MFAP4, FUT1, ABCA7, EDAR, IQGAP2, GYS2, KCNJ1, TRIM14, KCNH6, OLFML2B, PLEKHH2, ALX4, PDE4A, IRF6, EPHA2, F3, FOXB1, MCTP2, TH, HAPLN1, GCSAM, LRRC7, MYLK2, AKAP6, GPRC5A, HES3, NOTCH2, GLP1R, GSC, PIWIL1, DCAF12L1, SYCP1, OR8D2, CTSC, GK2, SLC35D3, EFNA4, CABP4, LMO1, SCNN1B, RPL7, DOCK1, OSR2, WFDC10B, PRDM1, LTBP4, MDFI, DHRS4L2, LTK, DLL3, PRDM14, ARSI, GRK1, ZNF804A, P2RX1, ASB18, RGS16, CAPN8, LYPD2, OR2H1, AHNAK2, TCHH, NRK, VSX2, DLX4, EFHD1, HHIP, PCDH11Y, DKK2, TPM2, C22orf31, KLK12, PBX3, OR2W1, GNB3, RPRML, IL2RG, SOWAHB, OR2M4, TMEM278, SCUBE1, ARHGAP32, SNAI2, KRT8, VRK2, HOXB7, LRRC38, HSPB3, MATN4, COBL, TAMALIN, MAN1A1, ADAMTS20, CEBPE, MAGEC2, ZFPM2, B3GNT2, VGLL3, ROBO1, ABCG4, TFCP2L1, FEZF1, PTPN5, RXFP3, TSPAN2, CMTM5, PITX2, SLC1A3, PPP1R1A, P3H2, PLEKHG6, RGS9, RNF183, CLYBL, SLA, TMEM132C, VN1R4, ASCL2, ROBO3, PRPH, CLDN1, DSG2, OR2T8, VGLL2, TRIM61, TMEM132B, CYP4F12, SFRP1, FREM3, POU4F3, CSRP2, TRIM56, CNFN, SERPINF2, MOB3B, C1orf232, INPP5F, TGIF2, COL5A1, WNT16, OPN5, LRIT1, OC90, CYB5R2, DNAH11, GAD1, ADTRP, MSX1, CHST1, TRPM1, TMEM176A, ASTN2, ADGRV1, DPYSL4, BICC1, PAX9, TMT1B, KANK4, ASIC4, CACNA2D4, NTNG1, PEX5L, CIMIP1, SCEL, PACSIN3, RS1, RSPO4, PDGFRA, CYP26A1, LNX2, C11orf96, CDK5R1, FOXC2, POMC, TLX2, FBLN2, ESRRB, LGALS7B, AZGP1, MPP3, SH3GL3, PSTPIP2, SHOX2, TCHHL1, HELZ2, GPR15, B3GNT9, COL22A1, SLC7A8, PPM1N, RDH12, GALM, SGCA, OR8B3, TUBA4A, PODNL1, DCAF12L2, ARHGAP15, MAP3K1, TSLP, TIMP3, FAM180A, GLDC, FKBP5, PPP1R17, ADAMTS8, TMEM45A, VCX, CTNNA2, DDX31, FGD3, KIAA0319, HHLA1, NPR3, SHH, CDH19, CNTN5, MEFV, GNG5, RBP4, LYPD1, PTGFR, CNN2, BEST3, MALRD1, CST6, ADRA2B, MSLN, LINGO3, PHKA1, NBPF26, EGR4, IL18R1, OR8G5, KRT7, ANXA13, FAM43A, LIX1, CPED1, COL24A1, NTRK1, ATP2A3, RASAL1, SIX5, FOXJ1, GRID1, TUBB4A, APCDD1L, PTPN13, SLC18A1, SLC14A1, MYRF, CFTR, TOP1MT, CYP2C19, TPST2, PPP1R16B, GALR1, PAWR, MATK, CNGA3, CA7, POTEB, COL8A1, LECT2, GBX2, FGF23, APOD, SLC2A14, ELFN1, ROBO2, CLDN34, SLC2A9, NPHS1, DRP2, SSX4B, ANKRD6, KIAA1210, TPPP, SLC7A2, SLC6A4, SNTG2, IER3, GAB1, BCHE, NEU4, DCN, CACNA1S, BTC, RBMS3, ADAMTS18, LPCAT2, PTGER3, RPL3L, RAX, CLDN4, ZNF365, MYH14, GRIK3, HAND2, PITX1, CASP7, RSPO3, IKBKE, ADGRG5, SACK1B, PRAP1, PIWIL3, ADAM19, B3GNT7, GABRA2, PRKCZ, PAX4, RDH8, DCHS2, BARX1, TMEM171, TC2N, KCNQ3, AMHR2, CCDC85C, MMP2, WIPF3, BARHL1, COL4A6, COL16A1, SP6, WNT9A, DRD1, MPP4, NKAIN2, ERF, LRP5, CLEC2A, CYP4B1, TLX3, GARIN6, PMP22, MEIS1, MAP7D3, PDZRN3, ABLIM2, TMEM114, TNP1, KLK10, RGL1, CCER2, SLC34A2, L1TD1, RSPO2, GSTT2B, WDR72, KAZN, ICAM5, CCDC8, OCA2, SERPINB13, PRIMA1, PCSK1, FGFRL1, WNT5A, TENM3, PKDCC, F11R, KCNA5, RAB3B, PPP2R2B, SNCAIP, CHRNB4, CCDC152, IQANK1, LACTBL1, RGS9BP, TMEM123, ECEL1, JPH1, CAMK2A, ST18, CLC, RFX2, DNTT, SIX1, DRD4, SLC12A2, TEAD3, CRYBB3, ERN1, LRCOL1, IFT57, NRAP, CD27, AWAT2, RND1, BMP5, DDX60L, TNFSF14, ADAP1, CPNE4, MYOM3, SHROOM2, TACR3, KLK2, TPH2, CXCR6, NECAB1, PRAMEF17, FZD8, H2BW1, POU3F3, KREMEN2, GULP1, GREM2, NKD1, HS3ST3A1, TNC, TRABD2A, BCL6B, HMCN2, PCBP3, PTPRH, CARMIL2, SDK2, AK5, MPPED1, TOM1L1, GREM1, ELF5, IRX1, PCYT1B, ESPNL, LNX1, GABRQ, CYP27B1, COL2A1, KCNK2, ITGA8, CYYR1, GPR78, NID2, CA12, MGP, AGRN, ART3, PAM, PRDM16, TRPS1, CEACAM19, COL3A1, EMP3, CCDC3, ADAD1, DMRT2, HMGA2, HPGD, OR2T4, MEF2B, KCNIP4, CALN1, TMEM244, PTPRT, GADD45A, RAPSN, VEPH1, CCDC141, AQP5, SHD, BARHL2, CDCP1, TPO, ISL1, THSD4, DOCK8, RIPPLY1, BRINP3, ELN, SGCD, SPTLC3, VASH2, ANKRD29, TAL1, CHRM3, XCL2, GPR179, PRICKLE2, AVPR1B, FBXL7, ACOT11, NKX6-1, ZBTB18
Column: vdaf194_suppl_supplementary_tables_2.xlsx-DE_genes_Gr4_vs_other-Gene_name

Paper: PMC12559851 (part 4 of 9)
